Paper: PMC4710658 (part 1 of 7)
Source: Rummagene, which extracts columns of genes from supplementary tables. Genes are given as human symbols even where the study used another organism, and not in the table's order.

Column: 204_2015_1658_MOESM1_ESM.xlsx-Suppl_Table_1_-_Sheet_2-Supplementary_Table_S1
Caption: Supplementary material 1 (XLSX 3651 kb)
Genes (983): ARHGEF3, WAC, SCAMP1, HELLS, PCOLCE2, SMOC2, NF2, CDC5L, GNG12, MAMDC2, LONRF2, PARP4, IRF2BP2, MCM4, PTPRA, PRDM2, AASS, MYL12A, MAPK14, UBAC2, S100A4, FMNL2, LPGAT1, KLF4, MAPKAPK2, SECISBP2L, SLC7A11, SUPT16H, PRMT2, UBA6, CAB39, BOD1L1, GATA4, DST, ZNF286A, PIKFYVE, ATAD2B, PIEZO2, P2RX2, NF1, CSNK2A1, MAN2A1, FRAS1, DDX17, LPCAT4, CRIM1, RTKN2, B3GNT5, ZKSCAN1, LMLN, LRRC10B, TMTC2, LRP6, ZXDC, SIPA1L2, HECTD1, INPP4A, SRGAP1, DNAJC6, EDIL3, AGFG1, EDN1, COPA, ESCO2, YLPM1, MAP3K5, LOXL2, GASK1B, NEGR1, STMN2, CDK6, DMD, ADAMTS1, RASSF8, U2AF1, CEP89, SFSWAP, BRD10, PRKG1, GADD45B, ELMO2, FZD1, BROX, WASHC4, ENTPD4, PRKACA, NEK6, TPK1, ENPP2, SIKE1, ATP2B1, NXPE3, PTPN11, PAPPA, C1orf198, FGF18, RBM22, CXCL14, PLXNC1, TPD52, USP34, NBN, CPNE3, KITLG, PPFIA1, ARF3, FAF2, TNKS2, SETX, DDX24, MET, PSME4, TOB2, TWF1, IPO9, ZDHHC17, ANKH, ATP13A3, ZNF83, RBM27, PHTF2, APC, FNDC3B, SKIC3, TOX4, DCN, HEATR1, PDCD6IP, PHLDB2, SYNPO2, AGAP2, TRIL, DNAL1, DSG2, CD46, FAM114A1, AHCTF1, ETV6, CEP95, CHN2, FANCM, CHGA, BAG4, PDS5B, MVD, LYRM2, TPP2, RGS5, EDN3, CUL5, RBPJ, KCTD12, CBX5, TLK1, GNL3L, DDX6, ZC3H7A, FKBP15, JAG1, UGGT2, NCAPD2, JAM3, MPZL2, MMP10, RNF31, TMEM106B, HAS2, KCNN2, C1orf56, FYRD1, SGMS2, PLPPR4, CXCL11, USP10, SMC4, HSPA4, CCDC171, RABEP1, CBL, PHF21A, SLC27A3, DKK2, PIK3C2A, ZNF655, NOLC1, MBNL2, HTATSF1, LGALS3, MMP16, CLIP1, NES, EPHA3, EHBP1, LARS1, UBE2H, CDK14, SLC3A1, FAM120A, ATRX, COG3, ERCC1, SMC1A, DNASE1, FGFR1, TRIP11, RO60, MAF, IL13RA1, RSBN1, UBN2, SMTN, HOXB9, ATAD5, IGFBP7, RAPGEF2, PLXNA4, NEDD9, TMTC1, FHOD3, UTP23, INO80D, PBX1, AKT3, TMF1, ST6GALNAC5, OMD, HTR1B, PTGS1, THAP6, ATP8B1, DNAJC13, SP4, ZNF18, LMAN1, NRK, WNK1, RBM25, EWSR1, FKBP3, JMJD1C, HBEGF, SMARCA2, RIMS1, ZFHX4, FLT1, CLK4, CABP7, RNGTT, SLC16A7, RBSN, GLIS3, PDLIM5, SLFN5, ATXN7L3B, TUG1, HK2, MIA, STK4, SRPRA, TPR, CDK9, IRAG1, TAF1B, TAOK1, PDE1C, SERPINE1, SORD, MCFD2, ENDOD1, RGCC, CRCP, PCBP2, TP53, KLHDC10, ANGPTL2, SNAP91, PELO, MAP3K1, PTPN12, DCX, MAN1C1, NUB1, CELF2, TMEM106A, CASK, LMO7, TRIM59, LIN7A, S100A13, RAB3IL1, B4GALT6, UTRN, MBTD1, SNX13, SUPT6H, SAV1, SH3PXD2A, ARFIP1, SLC44A1, CALD1, SLC38A1, SETD2, USP25, AMOTL1, SEPTIN7, SYNCRIP, CLU, SOS2, ESYT2, WEE1, WDR59, TRIM38, UBE2J1, GALNT5, GTF2A1, FIGNL1, TMOD3, ARB2A, TANC2, PCNX1, CAVIN1, LUM, THOC2, GYPB, SPTBN1, ATP6V1D, ATAD2, MAGI2, WDR36, NRP2, MED13L, CCDC6, CCNI, SERPINB5, KAT6A, RAB2A, PAPOLA, SLC4A11, IL21R, TMTC3, FGF2, NFX1, PACSIN3, MMP1, CDC40, PRG4, PAXBP1, SRRM2, TGFB2, PDGFA, NEXN, CDK13, ST3GAL2, RORA, BMP2K, PTAR1, ZNF711, SLC2A13, MKI67, TTBK2, PKP4, COL6A1, XIAP, CD47, GAREM1, ZFAND5, RUFY2, TMEM129, RALA, MTMR10, PLPPR1, MIER1, UBE3A, UGGT1, ADM, C5orf24, IPO8, B3GALT2, EIF5B, SCD, BCL2L11, INHBA, PNRC2, SEC63, CSNK1A1, HSP90AB1, DLG1, TMTC4, PSMB4, ZNF518A, PLAC9, EPB41L5, GJC1, ASAP1, MANEA, FRMD4A, GBP1, CYB5R5, BCOR, ERC1, AKAP12, NCOA3, LYN, CYP2C9, HS3ST3B1, SERPINB13, SGCB, LUZP1, HCN1, COL12A1, RAB11FIP1, PCM1, TRAM1, SEL1L3, SLAIN1, FNBP4, HAS3, REXO2, PPM1K, TMEM165, NCOR1, UHMK1, TEAD1, ACTN1, NBAS, TNFRSF10D, MYLK, ZBED6, FUT4, RAB3B, NUAK1, SH2B3, KIRREL1, H1-3, TPM1, LPIN2, SORBS2, STIP1, ITM2A, IL6ST, ANK3, EXOC6, CCNK, BCLAF1, LIMA1, SYTL1, ASPH, PYGO1, YEATS4, CLCN3, HS1BP3, ZFX, ANKRD28, GXYLT1, BLTP2, ACBD3, KLF12, EPRS1, SOS1, UPF1, ERCC6L2, CLASP2, KRAS, BDP1, LARP4, ANKRD12, NALCN, CTSK, NIPA1, MYOF, OBSL1, GRK3, RBM26, TUT7, PHF3, KLHL24, SCARB2, SRRT, HACD2, RSRC1, CCDC126, GPD2, CDH4, SLC7A1, GNB4, SLMAP, TNFSF15, TGOLN2, CD40, ELL2, SUCNR1, BLZF1, VIM, ACAP2, FGFR1OP2, GLIPR1, ZNF644, PTBP3, APPL2, AMIGO2, RESF1, PAMR1, COL8A1, SIRAL1, ITCH, HYCC1, GALNT10, SLAIN2, PHACTR2, KIF21A, ZNF480, GLIS2, ARHGDIA, BACE1, RBM8A, ZNF770, CCDC186, LARP1, KDELR1, IVD, ADAM12, DDX18, COL25A1, MYO5A, TLL1, ATP13A5, CCDC88A, SENP1, PRKAG2, BCL2A1, RIF1, PLCB1, MBNL1, ATP11B, THRAP3, SCN3A, GNAQ, MOB1A, ST3GAL5, KCNJ3, PRKCSH, FYB2, SAMD5, MTBP, SENP7, STEAP1, ZNF326, ANGPTL1, NFKBIZ, TNFAIP6, MAP1B, ENG, COL14A1, EIF4EBP2, EGR1, EEA1, RDH10, OSBPL8, STYX, DCAF16, TIA1, RABL3, ZFR, MRE11, CAND1, RNASEL, CDC42BPA, MIS18BP1, ODF2L, NIPBL, FAXDC2, ASB8, ZGRF1, ZMYND11, ARID5B, PPP1R10, S100A6, DDR2, ARHGEF7, LGALSL, CEBPD, CSF1, SFPQ, FRMD4B, KCNMA1, LRRC58, MARVELD1, TBC1D16, USP1, TMPO, CDH6, SEMA3D, ASXL1, TMEM47, USP31, ZNF641, POU3F3, FBXO32, MAP4, FANCB, DDX42, MAGI3, SPTY2D1, DCBLD2, SGCD, NEK3, SON, UGCG, HNMT, MAP3K2, GFRA1, SSRP1, THOC7, EPYC, ENSA, ZNF660, TMEM158, MAN1A2, MACF1, NCKAP5, PRKAB2, VASP, ACTG2, ROCK2, REST, RFX3, RCAN1, OTUD4, MED7, RUNX2, NDRG3, ZNF704, ASB1, VSNL1, SERPINF1, STXBP6, ZNF678, IFI44L, FAM20A, PACS1, LSAMP, GNPTAB, KDM6A, IL31RA, EFCAB14, FCHO2, PIK3R1, WWC3, PRKCI, ABHD14A, DSEL, FANCD2, USP53, SLC4A7, FAM111B, FN1, EHMT1, OGN, CCND2, SCRN3, ESCO1, VPS53, PTPRF, ZNF638, CAMK2D, ATP7A, SLC8A1, ITPRID2, CCDC150, ZNF195, KIT, FNDC3A, CCT2, CEP290, ILF3, TRIR, FBN1, PTPRD, MRAP2, CEP85L, RMDN2, ATP11C, LARP1B, SLC16A3, USP36, MCAM, GOLGA8A, IL7R, DHX9, YWHAE, CTDSPL2, ZMYM5, MED13, DOCK11, PIK3CA, CYP1B1, SFRP1, MTUS1, PAG1, FRYL, MDM2, ETV1, CCDC18, PRP4K, LSM14B, EZR, IFI16, DBT, PHYH, SLC16A4, PDE3A, PPP1R12A, USP7, SKIL, AAGAB, VMO1, PHC3, PTPRG, ATP6V1C1, MSANTD4, BICD2, PRPF40A, CHD1L, NKTR, UBE2QL1, KDM5B, CDC25A, STX16, VAPB, ZRANB2, CHP1, CCNT1, NDNF, PGAP1, CDH11, LMO4, CERS6, OXTR, METTL16, ADAMTS9, SLC16A1, SZRD1, RAB7A, TRPC6, CDKL3, RGS4, SPRED1, NHLRC2, GAPVD1, ALDH3A2, HSP90AA1, PALMD, PRRC2C, AHNAK2, NCS1, MSRB3, NCOA2, VKORC1L1, PELI1, NDUFS1, VPREB1, C5orf22, PECR, SCAI, MZT1, ITPKB, LPP, TP53BP1, USP49, JAK2, ACTR2, POLR1F, LAMA4, PDK2, ICE2, CAVIN2, RBMS1, DIP2A, ZWILCH, KMT2A, SPARCL1, GTSE1, RRBP1, AMFR, EFEMP1, THBS1, GLS, NR2C2, TMEM161B, ITGA1, PEG10, SNRNP48, ASPM, TOR1AIP2, CEP350, ARK2N, GOPC, TAC1, ITGB3, ITGB1, LIG3, KNL1, TLR4, CCN1, ADAM19, SMAD2, TOP1, LSM12, SAMD9L, DDHD1, AP5M1, SMC5, SLC4A4, FAM43B, DNMT3A, NAV2, TET2, HSPD1, CPD, TFPI, PHF6, YTHDC1, SSBP2, RAD21, PAPSS2, C3orf70, EVI5, PCMTD1, HINT3, NR4A2, TPM4, USO1, GPR155, ETS1, TBL1XR1, HSPH1, EXOC5, FILIP1, DNAJC3, CACNA1G, RAB35, CAPRIN2, RFX7, RTTN, SC5D, AGPAT3, DLK1, USP51, ZNF669, C6orf62, RBMS3, LPXN, ERCC2, RIMKLA, CPEB4, CCDC160, MT-ND6, KALRN, ANKRD11, ZNF800, RANBP2, IKBIP, UBXN4, NASP, RBM43, NIPSNAP1, ANGPT1, FAM199X, SMCHD1, SPATA6, G3BP1, MAP4K5, GRIK3, BTG1, MAPKAP1, CDC50A, CFLAR, MDFIC, IKZF2, PPP4R2, IWS1, LRRC3B, SEPTIN11, LGALS8, SESN3, DAPK3, FAR2, EIF4G1, INPP5A, CABLES1, GEN1, CDCA2, CHST2, E2F3, EDNRA, USP12, DAAM1, MYO6, PLXNA2, GNAS, TRAM2, IQGAP1, RDX, PRR14L, NDUFB7, NPR3, PCGF5, PRPF6, KBTBD2, AFF3, COX15, RHOBTB3, SAR1B, EID2B, WDR89, NABP1, CLDN1, TMEM33, IGFBP5, DDX3X, CHST1, TRPS1, FBLIM1, ZBTB38, FIBIN, SBF2, SMARCB1, CLINT1, RALGPS2, PAWR, NCAM1, BUB1, ENAH, MYOCD, GRIA3, WDR1, KIF5B, MEOX2, CNTNAP2, NUCKS1, HFE, AFF4, RIOX2, NFAT5, SAMHD1, GTF2I, CARMIL2, VAV3, OLFML2A, TLE4, CCNE2, ANKRD1, LSM11, TRAK2, SCYL2, CPAP, HIPK2, CMKLR1, CTNNA1, BCAR1, SF3B1, HERC1, XPO7, NOL7, ACER3, GOLIM4, JUN, ATF3, HSPA2, VMP1, KDELR3, MAP2K2, CDC27, MARCKS, FEM1B, VPS50, SLC39A6, ECT2, NLGN4X, PPM1A, ZMYND10, PKN2, ZDHHC21

Column: 204_2015_1658_MOESM1_ESM.xlsx-Suppl_Table_1_-_Sheet_3-Supplementary_Table_S1
Caption: Supplementary material 1 (XLSX 3651 kb)
Genes (396): PSD3, PAX9, PDE1C, MFAP5, NRP2, LOX, NIPSNAP3A, C1orf198, CGNL1, CYP19A1, CUBN, AK5, LYPD6B, KAZN, ACTG2, S100A4, EMCN, SREBF1, TSHZ2, NPR3, FLRT3, MSI2, ANKRD28, WNT9A, ANXA1, ANXA2, UACA, TNNC1, HBEGF, ADAM19, TMEM87B, BAMBI, WDR1, FADS3, CLDN10, ACTA2, CPEB2, GPCPD1, GAREM1, HAPLN1, ST6GALNAC3, GBP1, AQP1, MCTP1, DSP, CXCL16, PXYLP1, THBS2, COL4A1, CORIN, STEAP3, LRFN5, SYNC, SOX9, ST6GAL2, CRIM1, PIK3R1, FAR2, KALRN, LEF1, SCN3A, HAS2, MYDGF, ADGRD1, MYOCD, ITIH3, PEG10, COL8A1, SYTL2, FABP4, CCR1, MSRB3, TSPAN11, C12orf75, ERG, KLF2, INSIG1, TRIB1, TMEM108, FBXO32, SLC6A6, SLC25A20, GPR15, MGP, AKAP12, MYLK, CAP2, RFTN1, MGST1, AASS, LPCAT1, XPO7, TNFSF15, ITGA8, CREB3L1, CRYAB, NR1D2, SCD, EPAS1, ADCY2, TMTC2, SORBS2, EGR1, TRIL, S100A6, PPP1R13L, WNT5A, CYP1B1, GLIPR2, PTX3, ACP3, FAM13C, MICAL2, MYL4, LAMC2, SGK1, MYL9, NR2F1, B3GALT2, CFI, FXYD5, MMP10, LGALS8, P3H2, INMT, CD9, RRP7A, TPM1, SMURF2, RRAS, PPP3CA, SULF1, NTNG1, WFDC1, GPM6B, DMD, FBLN5, SEMA6A, PI15, SEMA6D, NUAK1, RNF144B, CHI3L1, ABCA1, PAWR, IGFBP6, TUBB2A, KLF12, CSF2RB, PAPSS2, VAT1L, OMD, LTBP2, ACVRL1, PRSS35, DCAF7, RORB, ANXA3, CNN1, CARD16, LRATD2, CAV2, EFNB2, GNA14, LRRC32, P4HA2, MCAM, EGR3, ANO4, RHOU, TBX3, LSAMP, DNAJC6, ANKRD1, MFAP3L, ALPK2, KDELR3, TIMP4, ECSCR, KMT2C, ADGRL3, SLC6A16, SULT1E1, PRSS23, ALDH1L2, PDE7B, CRISPLD1, SERPINE1, LMO4, PTPN14, IDH1, OGN, SPON1, CTTNBP2, SMAGP, THBS1, CAVIN2, TRIM6, CNN2, CCDC80, COL8A2, TXNIP, CXCL14, CDCA7, ADGRG6, MATN3, PTPN2, ADM, RADX, CPT1A, OPTN, EDN1, ELL2, TIAM1, CSRP2, MYH9, LIMCH1, TAC1, CDKN1C, DKK2, MGLL, PDLIM2, PPP2R2B, ACTN1, FMN1, RCAN1, MICB, CCN1, PLXDC1, ABCG1, CSRNP3, CD44, MARCHF4, DUSP6, GUCA1A, MMP19, ABCC4, COL5A1, GRIK3, LRRC8C, PLAAT1, SPARC, NF1, HACD1, COL12A1, NEK7, FASN, ARHGEF3, SLC8A1, DENR, COL27A1, FBN1, DKK1, CYB5R5, SERPINA3, GADD45B, CAMTA1, HCN1, HIPK2, PRKAG2, LPL, OXTR, CLDN1, SPOCK1, STMN2, VSNL1, CADM1, PTMS, SDC2, EGFL6, KRT19, KCTD12, FOSL2, TLL1, CABLES1, EGFR, BCL2L11, ISL1, STK38L, RRAS2, PCGF5, VGLL3, ARL4C, GAS2L3, PTPRO, USP53, FHL2, PLPPR4, PIP5K1B, IKBIP, PTHLH, KITLG, RUNX2, TBC1D8, IL6R, SLC20A1, C11orf87, FST, GABRR1, PLXNA2, CEMIP, ADGRF5, SOX5, MYL12A, PLD5, STC1, RHOB, KIAA1671, CCDC81, JAG1, F2RL1, SIPA1L2, DNAJB4, SOX4, NCKAP5, CDKL1, LRP6, NEFL, ID2, E2F2, MGARP, EREG, SSTR2, ASPN, EPO, CAVIN1, PFKP, ITGBL1, TRAF5, CTSO, GZMA, PCDH8, CFL2, PAPPA, IRAG1, PRUNE1, PMAIP1, SORCS1, TAGLN, KRT18, RGCC, NASP, CCN2, CBFB, TGFB1I1, TCF24, TNMD, ABHD2, CDKN2B, ARSJ, MAMDC2, SGIP1, CAV1, PPP1R14A, SGMS2, C5orf58, ABI3BP, MYOF, LIMA1, CDH12, C5orf46, TGFBR3, ZNF519, AKAP5, COBLL1, TENT5A, AMIGO2, FHL1, LONRF2, NEK3, PRICKLE1, NEXN, OTOGL, ATP8B1, SPX, GLIPR1, CCNT1, ANKRD36B, FKBP11, TGFB2, HELLS, NRIP1, CXADR, SPRY4, SNTB1, SRSF7, RSPH9, ARHGEF2, NLGN4X, SPATA18, RAB3B, IL7R, UBE2QL1, SF1, CCDC85A, RSU1

Column: 204_2015_1658_MOESM1_ESM.xlsx-Suppl_Table_1_-_Sheet_5-Supplementary_Table_S1
Caption: Supplementary material 1 (XLSX 3651 kb)
Genes (610): VIT, BMP5, ITGA4, PDLIM1, TAF5, SLMAP, VMP1, PLXDC1, NDST4, VEGFC, TDRD7, UBE2QL1, FBXO32, SALL4, FXYD5, NEFH, CELF2, ANKRD1, UGGT2, DUSP8, PPP1R13L, ZC3HAV1, PCDH9, SULT1E1, C5orf46, VPS13C, CLYBL, ATF7IP, NFIB, CCNG2, XIAP, SLC16A3, THEMIS, PARVA, LYPD6B, GALNT10, JPH2, IGSF5, DYRK4, CCDC181, ENPP2, MYOZ2, ZNF804A, RNF144B, MPP7, MEIS1, TTLL5, C1QTNF3, EPDR1, ABI3BP, KCNJ6, VAV3, TPD52L1, CPPED1, TRAIP, STAC, KCNJ3, NEK2, STMN2, FYCO1, NCKAP5, PTGFR, DNER, CCN2, SRSF11, FGD4, MICAL1, PRR16, CALHM5, DMD, SP100, UNKL, SNCA, STC2, TOX4, SYTL2, BUB1, MGST1, LPP, DENND1A, TRIL, SLAIN1, FABP7, HDX, PI15, FRAS1, ITGA1, AMIGO2, BLVRB, LDB3, OGFRL1, SCN9A, IL21R, CHODL, HOOK1, SYNE1, TGM2, LTBP1, TULP4, SOX1, MAP1LC3C, ARSJ, PPP1R14A, PSEN2, HLA-DMA, SLITRK1, CD40, NRG3, ADAM23, MYEF2, RAB40B, PPP1R9A, THBS1, FAM133A, FRMD4A, GABRB3, MAP1B, LONRF2, HLA-B, CAMK2N1, TLL1, ARID2, VCAM1, PIEZO2, SLC6A15, CD9, DRC8, DAZAP2, JAG1, MGARP, MYL9, SYNPO2, CDT1, PCSK1, AK5, ANKRD28, CYP4X1, GNG8, CNFN, TSPAN5, HMGA2, NMRK1, NEGR1, HLA-C, FOXC1, TMEM74, GOLGA4, IER3, ARSK, C21orf91, SMOC2, CTDSPL2, TGFBR3, SRSF4, RC3H2, DOK5, MARCHF4, LRRC3B, TRPC6, TOR1AIP1, ZDHHC2, ABCG1, AHR, KRT18, VPS13A, DYNLT3, SEMA6D, RAPGEF5, EPYC, SQOR, WDR72, CYFIP2, TCF4, C3orf52, KAZN, SCN7A, SCN2A, TENM2, CDKN2C, MCAM, RASAL2, TLL2, F2RL1, TRAF4, ZDHHC21, PDGFRB, COCH, EDNRB, SPINT2, RAB11FIP1, AGA, SLC6A16, GPR176, ADA2, ZMYM2, ELL2, GAS1, EPHA4, FBXL16, LMCD1, PIK3C2A, DRAM1, BMP2K, CDC14B, LRRC32, HACD1, IL6, IKZF2, SYNDIG1, PSAT1, PRSS35, SYTL1, NANOS1, KALRN, KLHDC10, SHISA9, JPH3, NEXN, CAV1, GRAMD2B, NRP2, GLIPR1, FLT1, ANKRD26, HDLBP, CCDC121, PLCL1, PCDHB5, HCN1, RBM24, RGS12, SLCO4C1, SLC4A4, EML2, SCAF11, BEX1, ALDH1A2, ACTN1, KCNMA1, KCNT2, ING5, HES1, ASPHD1, ARHGAP19, FRMD4B, MYH9, LRRN4CL, PRKAA2, AKAP19, PCDH10, HSPB8, QRSL1, POLR3G, CCNDBP1, GABRR1, FAXDC2, EXPH5, RNF40, CCDC81, SCUBE2, POPDC1, AKR1C1, AKR1C3, CHRM3, KIF20A, MAP2, COL4A6, CAP2, HGF, PDLIM5, LMO7, NAV3, GUCY1B1, CRMP1, GPR155, LPAR6, HIPK3, TFPI, EPAS1, TSPAN8, ARHGAP28, EIF5A2, KCTD12, CD55, PFKP, IRF7, NAA25, AKAP12, BBOX1, LIN28B, PPFIBP1, SYT1, ANGPTL1, EMILIN2, MKLN1, STRIP2, RAI2, TRPV2, SBF2, TMEM97, MYO10, BMAL2, NDST2, ETS1, STK38L, CTSC, CXCL14, PIK3CD, CHGB, TNIK, GAREM1, BEAN1, BPGM, SORBS2, IFI30, NCEH1, ERC2, MET, SGIP1, NME3, ISM1, KRT7, SOSTDC1, GRAMD1C, LIN7A, TRIM6, C12orf75, CLUH, BTBD8, SLAIN2, COL5A3, ADAMTS19, MAP3K5, HNRNPH1, PROCR, C5orf24, KIF5C, CAV2, EGR3, NTN4, USP53, INHBE, MYOCD, FZD7, SHTN1, NFKBIZ, TOM1L1, MARCHF9, ABCC4, INTS11, IGSF1, LAMC2, FAR2, TSPAN7, GPER1, OLFM1, PPP3CA, MT1X, L1CAM, CARS1, ADGRD1, OR7D2, PTPRF, INHBA, ADGRF5, TCEAL2, LYN, KRT19, TRHDE, INA, SLC2A1, UACA, SLC27A3, ZFAND6, PLPPR4, TASOR2, NDP, MRAP2, CRLF1, CDH8, PAX9, RRAGB, GADD45B, THRA, EDN3, NF1, ARHGAP18, NRG1, TAC1, TAGLN2, FABP3, ATP8B1, NAALAD2, HBEGF, FABP4, LRRN3, NTNG1, PPM1L, SLC1A1, SIPA1L2, PTER, SMC4, DLX6, PNMA2, CAPRIN1, CELSR3, DSG2, CD82, SMURF2, OGA, SLITRK4, FBN1, RAB3B, SELENOP, SEZ6L2, PDE4A, FAM181B, TNC, ACTG2, CYSTM1, ATP1B1, MEOX2, MT1E, GFRA1, KLF12, TPM1, SRGN, HLA-G, FADS3, P3H2, DSP, DCAF7, RASSF3, TGFBR1, GNG11, FLNA, APOL4, PCBP2, CFB, NTS, ZNF365, TAGLN, SHROOM3, FLRT3, TCERG1L, RBP7, MT2A, ZMYM3, RUNX1T1, ERBB4, EML4, MGLL, GLRX, CRIM1, PERP, GAS2, TGFB2, COL4A2, FOXP2, HECTD4, SMYD2, RGS2, AFF4, NPR3, PAWR, SGCD, PDE1C, ATCAY, CSRP1, HLA-A, EPHA7, BOD1L1, HCFC1R1, TAC3, SACK1D, ADAM19, CCDC50, DIAPH2, NBEAL1, KRT79, CLDN23, FAM3B, SCN3A, SRGAP2B, ROR1, GBP1, DLC1, PLAAT1, BDNF, CFAP410, CD109, RALGAPA2, EMCN, KCNMB1, NUAK1, ANKRD24, FOXP1, SORBS1, PELI1, CD274, SLC16A7, LAYN, PLEKHA7, HAS3, PAPPA, HHEX, NIBAN1, SUCNR1, CALD1, NHS, H2BC21, ZBTB3, CEMIP, ECHDC2, SLC8A1, MELTF, IL7R, CXADR, ALS2, TRPA1, DOCK5, KLHL24, KIAA1549L, SPOCD1, CLEC18A, FGF18, PFKFB2, RFX4, FGD5, TTC39B, SLC7A14, CORO1C, PBLD, SULT4A1, KLHL27, GPATCH2L, CLDN1, BCHE, SH2D3C, DLK1, ME1, GUCA1A, PHLDB2, HDAC9, PCGF5, TLK1, KCNQ5, CDH3, AMACR, LONRF1, SLC44A1, CPAP, HEYL, PLOD2, MIS18BP1, EDN1, DNALI1, SAMD3, PSPC1, ALPK2, JPH4, TNFAIP2, TNNT1, DNAJC6, PRSS12, CAVIN2, TAF8, PDE5A, AMIGO1, RAB29, SNAP25, VASH2, PLAUR, OAZ3, RSU1, EPHA3, ADGRL3, SUSD2, PEG10, CBFB, OXTR, LAMA2, MIER3, SERPINF1, CRYAB, ABHD11, ANG, UGCG, ETV1, LIMCH1, EPHB1, CCN1, SUV39H2, ANK3, SORT1, GPR19, TADA2A, ACTA2, CHSY3, PYM1, EBF3, MLLT10, ITPR2, FEZ1, ZEB2, SERPINE1, HAPLN1, ST3GAL5, NR4A2, NPY1R

Column: 204_2015_1658_MOESM3_ESM.xlsx-Suppl_Table_3_-_Sheet_2-Unnamed_5
Caption: Supplementary material 3 (XLSX 4306 kb)
Genes (11): CSNK2A1, CCND2, MET, ETS1, CBL, E2F3, MMP1, CDK6, MAP3K1, PTGS1, DMD

Column: 204_2015_1658_MOESM3_ESM.xlsx-Suppl_Table_3_-_Sheet_2-Unnamed_6
Caption: Supplementary material 3 (XLSX 4306 kb)
Genes (11): CDC27, HSP90AB1, CTNNA1, CCND2, TGFB2, MAP3K5, CDK6, ITGA1, FLT1, E2F3, MET

Column: 204_2015_1658_MOESM3_ESM.xlsx-Suppl_Table_3_-_Sheet_2-Unnamed_7
Caption: Supplementary material 3 (XLSX 4306 kb)
Genes (12): MDM2, E2F3, CDK6, IL6ST, SOS2, NF1, LMO7, THBS1, FN1, ITGB3, PTPN11, CTNNA1

Column: 204_2015_1658_MOESM3_ESM.xlsx-Suppl_Table_3_-_Sheet_2-Unnamed_8
Caption: Supplementary material 3 (XLSX 4306 kb)
Genes (12): LAMA4, PTPN11, SLC8A1, SERPINE1, TLR4, ITGA1, SOS2, MDM2, MET, PDGFA, AKT3, E2F3

Column: 204_2015_1658_MOESM3_ESM.xlsx-Suppl_Table_3_-_Sheet_2-Unnamed_9
Caption: Supplementary material 3 (XLSX 4306 kb)
Genes (10): ITGB3, CCNE2, PTPN11, PDGFA, TGFB2, SOS2, THBS1, MCM4, ETS1, IQGAP1

Column: 204_2015_1658_MOESM3_ESM.xlsx-Suppl_Table_3_-_Sheet_2-Unnamed_10
Caption: Supplementary material 3 (XLSX 4306 kb)
Genes (8): CCNE2, MDM2, TPM4, AKT3, FN1, TGFB2, LAMA4, SOS2

Column: 204_2015_1658_MOESM3_ESM.xlsx-Suppl_Table_3_-_Sheet_2-Unnamed_11
Caption: Supplementary material 3 (XLSX 4306 kb)
Genes (6): SESN3, MET, TGFB2, AKT3, MAPKAPK2, HSP90AB1

Column: 204_2015_1658_MOESM3_ESM.xlsx-Suppl_Table_3_-_Sheet_2-Unnamed_12
Caption: Supplementary material 3 (XLSX 4306 kb)
Genes (5): AKT3, RAPGEF2, SMC1A, PDGFA, LAMA4

Column: 204_2015_1658_MOESM3_ESM.xlsx-Suppl_Table_3_-_Sheet_4-Unnamed_5
Caption: Supplementary material 3 (XLSX 4306 kb)
Genes (23): ICAM1, RPS6KA2, CYP1A1, CNTN1, PDE1A, CBS, PSAT1, COL15A1, ACTA2, GUCY1A1, PLA2G4A, ASNS, TAP1, CPT1A, ANPEP, COL3A1, HS3ST1, CD44, NPAS2, CXCL8, ENTPD1, BDKRB2, CXCL2

Column: 204_2015_1658_MOESM3_ESM.xlsx-Suppl_Table_3_-_Sheet_4-Unnamed_6
Caption: Supplementary material 3 (XLSX 4306 kb)
Genes (23): JAM2, RORA, VEGFA, CXCL8, CD59, CTH, CD9, LPL, GUCY1A1, CA12, PTGS1, THBS1, CYP1B1, PTGS2, L1CAM, TAP2, GUCY1B1, PLCB4, HS6ST2, CALD1, SLC1A1, TNC, MMP1

Column: 204_2015_1658_MOESM3_ESM.xlsx-Suppl_Table_3_-_Sheet_4-Unnamed_7
Caption: Supplementary material 3 (XLSX 4306 kb)
Genes (22): THBS2, CD55, IGF1, MMP1, IL11, CD44, PSPH, ABCG1, PTGS2, SLC1A5, CTH, GUCY1A1, THBS1, GUCY1B1, VEGFA, WARS1, PTGFR, VEGFC, PLCB4, PECAM1, LAMA2, CLDN11

Column: 204_2015_1658_MOESM3_ESM.xlsx-Suppl_Table_3_-_Sheet_4-Unnamed_8
Caption: Supplementary material 3 (XLSX 4306 kb)
Genes (17): GUCY1B1, PECAM1, DDIT4, THBS1, SLC3A2, LIF, LAMA2, LAMA4, ITGA11, PLCB4, F13A1, MMP1, PSAT1, PDE1A, VEGFA, CD59, PCK2

Column: 204_2015_1658_MOESM3_ESM.xlsx-Suppl_Table_3_-_Sheet_4-Unnamed_9
Caption: Supplementary material 3 (XLSX 4306 kb)
Genes (12): PLAUR, CD55, CXCL6, COL5A3, PTPRM, PLCB4, LAMA4, VEGFC, PDE3A, ANGPTL4, SPP1, THBS2

Column: 204_2015_1658_MOESM3_ESM.xlsx-Suppl_Table_3_-_Sheet_4-Unnamed_10
Caption: Supplementary material 3 (XLSX 4306 kb)
Genes (6): TNN, IL11, CLDN1, VEGFA, PDE7B, SPP1

Column: 204_2015_1658_MOESM3_ESM.xlsx-Suppl_Table_3_-_Sheet_7-Unnamed_5
Caption: Supplementary material 3 (XLSX 4306 kb)
Genes (12): CLCA2, FTH1, PDE1A, MICB, CDKN1A, AGTR1, GCLM, HCLS1, AKR1C2, LIF, CNTN1, ADRA2A

Column: 204_2015_1658_MOESM3_ESM.xlsx-Suppl_Table_3_-_Sheet_7-Unnamed_6
Caption: Supplementary material 3 (XLSX 4306 kb)
Genes (11): CLDN1, CHRM3, AGTR1, ITGA9, KITLG, MDM2, TNFRSF10B, GADD45A, RRM2, AKR1C3, FTL

Column: 204_2015_1658_MOESM3_ESM.xlsx-Suppl_Table_3_-_Sheet_7-Unnamed_7
Caption: Supplementary material 3 (XLSX 4306 kb)
Genes (11): KITLG, HMOX1, VEGFC, MDM2, PDE7B, CYP7B1, CHRM3, ULBP2, NCAM2, EDNRB, LY96

Column: 204_2015_1658_MOESM3_ESM.xlsx-Suppl_Table_3_-_Sheet_7-Unnamed_8
Caption: Supplementary material 3 (XLSX 4306 kb)
Genes (6): PDE1A, EDNRB, NRXN3, VEGFC, TNFRSF10B, SERPINE1

Column: 204_2015_1658_MOESM3_ESM.xlsx-Suppl_Table_3_-_Sheet_7-Unnamed_9
Caption: Supplementary material 3 (XLSX 4306 kb)
Genes (5): GABRR1, NLGN1, PTGFR, IL20RB, TNFRSF10B

Column: 204_2015_1658_MOESM2_ESM.xlsx-Suppl_Table_2_-_Sheet_2-Unnamed_5
Caption: Supplementary material 2 (XLSX 6239 kb)
Genes (18): ETS1, TPR, ACAP2, EDIL3, ESCO1, EDN1, MYOCD, KNL1, NF1, SENP1, OXTR, RDH10, HSP90AB1, ASPM, MAN1A2, SERPINE1, MT-ND6, THBS1

Column: 204_2015_1658_MOESM2_ESM.xlsx-Suppl_Table_2_-_Sheet_2-Unnamed_6
Caption: Supplementary material 2 (XLSX 6239 kb)
Genes (25): NPR3, ZMYND11, CASK, SERPINE1, INPP5A, KNL1, SENP1, SMC1A, TPR, ETS1, SLC8A1, ANGPT1, THBS1, TGFB2, CCND2, LSM14B, HSP90AB1, EDN1, ZNF655, CLIP1, FANCM, SPTBN1, ESCO2, ACAP2, SRPRA

Column: 204_2015_1658_MOESM2_ESM.xlsx-Suppl_Table_2_-_Sheet_2-Unnamed_7
Caption: Supplementary material 2 (XLSX 6239 kb)
Genes (27): PDGFA, LSM14B, LMAN1, KMT2A, FANCM, ITGB3, HSP90AB1, SPTBN1, SERPINE1, SMC1A, TPR, MYOCD, ZNF655, PRKG1, USP25, DHX9, THBS1, SRPRA, SENP1, CCND2, AFF4, NF1, ETS1, TGFB2, CLIP1, KNL1, COL12A1

Column: 204_2015_1658_MOESM2_ESM.xlsx-Suppl_Table_2_-_Sheet_2-Unnamed_8
Caption: Supplementary material 2 (XLSX 6239 kb)
Genes (25): HSP90AB1, DDR2, FLT1, TPR, USP25, HECTD1, LSM14B, ANGPT1, TP53BP1, SENP1, SERPINE1, NF1, SRPRA, SPTBN1, EDN1, THBS1, NF2, MAPKAPK2, SMC1A, LMAN1, PDGFA, CCND2, ZNF655, ITGB3, ZMYND11

Column: 204_2015_1658_MOESM2_ESM.xlsx-Suppl_Table_2_-_Sheet_2-Unnamed_9
Caption: Supplementary material 2 (XLSX 6239 kb)
Genes (30): DDX3X, HCN1, ROCK2, TPR, MIER1, ITGB3, CCND2, HECTD1, EPRS1, INHBA, ZNF638, NF2, THBS1, MAP3K5, KMT2A, CASK, EDN1, HSP90AB1, CLIP1, NF1, LSM14B, HSPD1, ANGPT1, SPTBN1, PDGFA, SRPRA, MAPKAPK2, ZMYND11, CDK13, ETS1

Column: 204_2015_1658_MOESM2_ESM.xlsx-Suppl_Table_2_-_Sheet_2-Unnamed_10
Caption: Supplementary material 2 (XLSX 6239 kb)
Genes (32): HSP90AB1, TLR4, NF2, NF1, PTPN11, TEAD1, TP53BP1, ZNF638, ZNF655, EDN1, KMT2A, DDX3X, MAP3K1, PTPRD, VAPB, PRKG1, SRPRA, CCND2, ITGB3, CLIP1, ANGPT1, MAPKAPK2, LSM14B, SMC1A, EPB41L5, THBS1, ROCK2, TPR, CUL5, ZMYND11, ETS1, MDM2

Column: 204_2015_1658_MOESM2_ESM.xlsx-Suppl_Table_2_-_Sheet_2-Unnamed_11
Caption: Supplementary material 2 (XLSX 6239 kb)
Genes (34): DLG1, TEAD1, ITGA1, CCND2, MAPKAPK2, CBL, VAPB, NEDD9, TPR, ANGPT1, CASK, NF2, SMC1A, CDK6, INHBA, ZMYND11, CUL5, HSPD1, ANKRD1, PTPN11, ZNF638, TGFB2, PDGFA, EPB41L5, TLK1, COL8A1, HSP90AB1, FLT1, PHTF2, MAP3K5, SPTBN1, DDX3X, THBS1, ZNF655

Column: 204_2015_1658_MOESM2_ESM.xlsx-Suppl_Table_2_-_Sheet_2-Unnamed_12
Caption: Supplementary material 2 (XLSX 6239 kb)
Genes (33): KMT2A, LAMA4, ZMYND11, EPB41L5, FLT1, CLIP1, CASK, OXTR, EDN1, TMTC3, MAP3K5, NF1, ZNF655, DLG1, MDM2, INHBA, THBS1, ITGB3, SERPINE1, ZNF638, MIER1, ANKRD1, FN1, CUL5, ROCK2, DDX3X, PHTF2, TPR, MAPKAPK2, SRPRA, TPP2, MAP4K5, VAPB

Column: 204_2015_1658_MOESM2_ESM.xlsx-Suppl_Table_2_-_Sheet_2-Unnamed_13
Caption: Supplementary material 2 (XLSX 6239 kb)
Genes (35): ANGPT1, COL8A1, MET, EPB41L5, MAP3K5, ZNF638, EDN1, ETS1, IL6ST, FANCM, KIRREL1, VAPB, CCND2, ZNF655, TRPC6, ITGB3, HSP90AB1, MAP4K5, SLC8A1, E2F3, DMD, NF1, LMAN1, PTPN11, MIER1, MDM2, NF2, MAPKAPK2, DDX3X, SPTBN1, PHTF2, TGFB2, CDK6, MAP3K1, PDGFA

Column: 204_2015_1658_MOESM2_ESM.xlsx-Suppl_Table_2_-_Sheet_2-Unnamed_14
Caption: Supplementary material 2 (XLSX 6239 kb)
Genes (31): CCNE2, SRPRA, TNKS2, DST, PTPN11, CDK6, THBS1, PDGFA, PHTF2, TPP2, EDN1, MBNL1, CASK, TGFB2, CUL5, ITGA1, IL6ST, INHBA, MIER1, ITGB3, OXTR, NF1, ZNF655, ETS1, MAP3K5, MAPKAPK2, PRKG1, SRRM2, FLT1, ANGPT1, CCND2

Column: 204_2015_1658_MOESM2_ESM.xlsx-Suppl_Table_2_-_Sheet_2-Unnamed_15
Caption: Supplementary material 2 (XLSX 6239 kb)
Genes (34): ANGPT1, DMD, MIER1, SPTBN1, CASK, DLG1, MBNL1, NF1, PDGFA, CCNE2, SLC8A1, NES, MET, KIRREL1, IL6ST, LAMA4, ETS1, NF2, ZNF655, DDX3X, NEDD9, TGFB2, VAPB, PTPN11, SMC1A, ITGB3, EPB41L5, INHBA, THBS1, ROCK2, CCND2, MDM2, PHTF2, FN1

Column: 204_2015_1658_MOESM2_ESM.xlsx-Suppl_Table_2_-_Sheet_2-Unnamed_16
Caption: Supplementary material 2 (XLSX 6239 kb)
Genes (37): IL6ST, MBNL1, SPTBN1, SRRT, MAP3K5, TGFB2, MCM4, NF2, SLAIN2, DDX3X, FLT1, MDFIC, AMOTL1, CUL5, ANGPT1, PTPN11, EPB41L5, PTPRD, MIER1, ITGA1, ETS1, COL8A1, CCNE2, SMC1A, MIS18BP1, HSPD1, PHTF2, MAPKAPK2, ITGB3, ROCK2, CPAP, CDC27, THBS1, TPR, MDM2, SERPINE1, INHBA

Column: 204_2015_1658_MOESM2_ESM.xlsx-Suppl_Table_2_-_Sheet_2-Unnamed_17
Caption: Supplementary material 2 (XLSX 6239 kb)
Genes (34): IL6ST, INHBA, MCM4, PSME4, ROCK2, MAP3K1, EPB41L5, VAPB, LIMA1, HSPD1, MAP4K5, HSP90AB1, EPRS1, ANGPT1, SMC1A, NF1, NIPBL, MAPKAPK2, FLT1, TGFB2, ETS1, CDK6, TPR, MIER1, CDK13, MAP3K5, PDGFA, E2F3, ANKRD1, EDN1, DDR2, PTPN11, DMD, MBNL1

Column: 204_2015_1658_MOESM2_ESM.xlsx-Suppl_Table_2_-_Sheet_2-Unnamed_18
Caption: Supplementary material 2 (XLSX 6239 kb)
Genes (35): TPR, TLR4, CASK, CDK13, INHBA, NF2, MDFIC, HSP90AB1, SMCHD1, SMC1A, MBNL1, DST, ANGPT1, ITGB3, SERPINE1, EPRS1, FLT1, CDK6, MET, MAP3K1, SRPRA, OXTR, NEDD9, THBS1, PDGFA, TGFB2, IQGAP1, VAPB, ETS1, PCM1, PTPN11, DLG1, NES, NF1, PSME4

Column: 204_2015_1658_MOESM2_ESM.xlsx-Suppl_Table_2_-_Sheet_2-Unnamed_19
Caption: Supplementary material 2 (XLSX 6239 kb)
Genes (30): CASK, THBS1, MDM2, HSP90AB1, LMO7, CUL5, ZNF660, SMC1A, MET, EDN1, TMTC3, ITGB3, IL6ST, MAP3K5, DLG1, AFF4, CCND2, DMD, MAP4K5, CDK14, PDGFA, KIRREL1, FLT1, SLAIN2, CDC27, TGFB2, ANGPT1, CDK13, TPR, DDX3X

Column: 204_2015_1658_MOESM2_ESM.xlsx-Suppl_Table_2_-_Sheet_2-Unnamed_20
Caption: Supplementary material 2 (XLSX 6239 kb)
Genes (32): MIS18BP1, EDN1, MDM2, FRYL, SMCHD1, TRPC6, ROCK2, ZNF660, CCNK, E2F3, CPAP, FLT1, SLC39A6, LMAN1, PTPN11, NF1, DDX3X, USP25, CCNE2, HSP90AB1, CDH4, CDK13, THBS1, CDC27, MAP4K5, MAPKAPK2, INHBA, PTPRD, IQGAP1, ITGA1, DMD, EPB41L5

Column: 204_2015_1658_MOESM2_ESM.xlsx-Suppl_Table_2_-_Sheet_2-Unnamed_21
Caption: Supplementary material 2 (XLSX 6239 kb)
Genes (32): CCNE2, MAP4K5, ANGPT1, AMOTL1, INHBA, MMP16, IQGAP1, MAPKAPK2, CUL5, CCNK, TLR4, KIRREL1, DMD, TGFB2, MDM2, FRYL, MBNL1, AFF3, MAP3K1, DST, MCM4, DDX3X, NF2, TMTC3, TPR, EPB41L5, MET, SRRT, ITGB3, ANKRD1, LIMA1, CDK13

Column: 204_2015_1658_MOESM2_ESM.xlsx-Suppl_Table_2_-_Sheet_2-Unnamed_22
Caption: Supplementary material 2 (XLSX 6239 kb)
Genes (32): SMC1A, EDIL3, MAP3K5, SRRT, HSP90AB1, TRPC6, AFF3, ITGA1, CAB39, MMP16, DST, MAPKAPK2, MAP4K5, SCYL2, PSME4, FLT1, DMD, MYOCD, DDR2, MET, AMOTL1, ZNF660, SERPINE1, NF2, TNKS2, MDM2, PTPN11, PDGFA, EPB41L5, KMT2A, ANGPT1, MCM4

Column: 204_2015_1658_MOESM2_ESM.xlsx-Suppl_Table_2_-_Sheet_2-Unnamed_23
Caption: Supplementary material 2 (XLSX 6239 kb)
Genes (33): KMT2A, SCYL2, SERPINE1, PTBP3, CBL, NR2C2, TLK1, HEATR1, SMCHD1, SLC16A1, PTPN11, CDK6, CLIP1, CSNK2A1, TGFB2, DMD, TFPI, VAPB, DLG1, CAB39, PSME4, FRYL, ITGA1, PRMT2, TP53BP1, KDM6A, MYOCD, IQGAP1, MAP3K1, CCNE2, ANGPT1, FBN1, NF2

Column: 204_2015_1658_MOESM2_ESM.xlsx-Suppl_Table_2_-_Sheet_2-Unnamed_24
Caption: Supplementary material 2 (XLSX 6239 kb)
Genes (34): MET, FBN1, FLT1, CASK, TNKS2, DLG1, IQGAP1, TLK1, ROCK2, EPRS1, ZNF660, DDR2, PSME4, TGFB2, HECTD1, NES, MDFIC, CLIP1, TP53BP1, MAP3K1, AFF3, TRPC6, MAP4K5, NF1, PDGFA, CSNK2A1, UHMK1, PTPN11, VMP1, PRMT2, MIS18BP1, PCM1, CUL5, LMO7
